Paper: PMC7297042
Source: Rummagene, which extracts columns of genes from supplementary tables. Genes are given as human symbols even where the study used another organism, and not in the table's order.

Column: Data_Sheet_1.xlsx-S2_gene_overlapped_with_CNVR-Gene_name
Caption: Premier 5.0 software was used for primer design based on the NCBI reference sequences (**Supplementary Table S4**)  The primer for qPCR  Click here for additional data file
Genes (313): AAMP, ABCD2, ABHD17A, ADAM23, ADAP1, ADGRB3, AGFG1, AGMO, AGPAT4, AKAP6, ANGPTL5, ANKFN1, ANKRD13C, ANKRD44, ANO3, AP1B1, ARFIP1, ARHGAP26, ASB17, ASCC3, ATG10, ATP8B3, BBOX1, BDP1, BEST2, BRINP3, BTBD2, C14orf132, C6, CA11, CA5A, CADM2, CALCRL, CALN1, CAMKK1, CATSPERT, CCDC126, CCDC158, CCDC178, CCDC88A, CDC14A, CDH19, CDH8, CEP126, CEP128, CEP170, CFAP20DC, CIMIP2A, CNOT6L, CNTN5, CNTRL, COP1, CPAP, CPS1, CREG1, CSMD3, CSNK1G2, CTNNA2, CTNNA3, CUBN, CUL4A, DAB1, DBF4, DBP, DCAF6, DDAH1, DENND1B, DGCR8, DIS3, DMRTA1, DPY19L3, DPYD, DRC11, DTX1, EDIL3, EHBP1L1, EIF4G3, ENOX1, ENTPD8, EPHA3, EPHA5, ERBB4, ERC1, ESCO2, ESS2, EVL, EWSR1, EXD3, F10, FAF1, FAM135A, FAM13B, FAM89B, FAR1, FBXL20, FBXO4, FBXW7, FBXW9, FCRL5, FIG4, FREM1, FSTL5, FUT8, FZD6, GABRB2, GABRG1, GALNTL5, GAS2L1, GCSAML, GET3, GRAMD1C, GRAMD2B, GRIA4, GRIK2, GRM7, GSK3B, GUCY1A2, H1-3, H2BC5, HDAC10, HDAC9, HIPK3, HIRA, HMGCLL1, HOOK2, HTR1B, IL1RAP, INCENP, INPP5J, INVS, IQCM, IRAK4, ITLN1, ITLN2, ITPR2, JCAD, JUNB, KALRN, KCNK10, KCNK7, KHDRBS2, KIF18A, KLF12, KLHL2, LAMP1, LARP1B, LCA5, LETMD1, LRFN5, LRIG2, LRRTM4, LSAMP, LTBP3, MAP3K11, MAPK12, MAVS, MCF2L, MCU, MECR, METTL15, MFSD8, MLIP, MMRN1, MOG, MON2, MORC2, MOXD1, MRPL17, MRPL40, MVB12B, NAA35, NAALADL2, NCAM2, NCBP3, NCKAP5, NCOA2, NEB, NKTR, NOXA1, NR1D2, NRCAM, NUDCD1, OPRK1, OR2I1, OR4C12, OR4K13, OR4K14, OR4Q2, OR56A3, OR5AR1, OR5M11, OR6C76, OR8K1, ORC4, OSBP2, OXR1, PAK5, PARD3B, PCDH15, PCDHA11, PCDHA5, PCDHB14, PCDHB6, PCDHB7, PCID2, PCNX3, PDCL2, PHF20, PIBF1, PLAC8L1, PLAG1, PLOD2, PLXNB2, PNKD, POSTN, PRDM5, PRDX2, PROS1, PSMD3, PSPC1, RAB14, RAB2A, RAD18, RANBP17, RAP1GDS1, RAP2A, RASL10A, RDH16, REXO1, RFXAP, RIF1, RIOK2, RNPC3, ROCK2, RORB, RPL18, RPL28, RPP40, RPRM, RSBN1L, RXFP1, RYR3, SACK1E, SAMD9, SCAMP4, SCIN, SCYL1, SDR9C7, SEMA5A, SENP6, SENP7, SEPTIN7, SIPA1, SKAP2, SLC13A1, SLC25A1, SLC26A4, SLC26A7, SLC2A13, SLC41A2, SMTN, SORCS3, SPHK2, SRFBP1, SRSF11, STAG1, STBD1, STPG2, STXBP5, STYX, SUCLA2, SUGCT, SUPT3H, SYT1, TANGO2, TBC1D4, TBK1, TECRL, THRB, TJP1, TMBIM1, TMED4, TMEM117, TMEM168, TMEM192, TMEM232, TMEM60, TNPO2, TP63, TRIM26, TRIQK, TRPC4, TUBGCP6, TWF1, TXNRD2, UBE2S, UBR3, UFD1, USH2A, USP34, UST, WDR19, WDR83, WDR83OS, WWOX, XPOT, YME1L1, ZFP57, ZNF140, ZNF175, ZNF507, ZNRD2, ZWINT

Column: fgene-11-00558.nxml--Candidate_genes
Caption: following serves as a summary of the basic functions of these genes (shown in **Table 9**)  Candidate genes overlapping with CNVsFOXF2MAPK12MAP3K11STRBPC14orf132
Genes (21): ADGRE2, ANO3, ASB17, BRINP3, EIF4G3, ENOX1, ERVW-1, FOXF2, GALNTL5, KALRN, KHDRBS2, MOXD1, NCOA2, OR2I1, OR4D2, PCDHB14, PRAMEF2, RAP1GDS1, SCIN, SYT1, TBC1D4

Column: fgene-11-00558.nxml--Gene_symbol
Caption: following serves as a summary of the basic functions of these genes (shown in **Table 9**)  Candidate genes overlapping with CNVsFOXF2MAPK12MAP3K11STRBPC14orf132
Genes (5): C14orf132, FOXF2, MAP3K11, MAPK12, STRBP
